Paper: PMC10809117 (part 3 of 5)
Gene lists read by software from the paper's tables and supplementary files (Rummagene). Names were converted to human gene symbols, whatever the organism studied; row order is not kept.

Column: mmc5.xlsx-Sheet1-Unnamed_34
Genes (1261): SYF2, TNRC6A, HES1, RPS8, TUBB2A, DCP1A, ANKZF1, ZCCHC7, ASB3, ASPHD1, HMGCS1, MRPL1, HEXIM1, SMARCA4, NOM1, DCLRE1A, KLF5, ID4, HMCN1, CDK11B, TDG, MAFA, PRSS27, LONRF3, GADD45A, OXR1, CREG1, FAAP24, TOMM5, ZC3H12A, ATP6V1C1, RPS2, ANKRD49, RPUSD2, BTG1, FECH, EFNB1, DDX55, SFSWAP, NELFA, MIOS, ADD1, RADX, SNRPE, INA, C11orf71, SGMS2, YWHAH, ZNF789, CHD7, KAZN, TPM2, IL21R, RFC3, C6orf89, SF3B6, BBC3, TRIM33, PCDH10, RGS16, DUSP10, FGD5, ACYP1, ZNF14, TGIF2, LOC124905331, GATAD1, STX7, DZIP1, OSR2, MRPL22, FBH1, NPPC, FRG2C, DUXB, TRIM72, CRACR2B, TMEM158, PFKFB2, ZNF596, ATP5MJ, TEX14, ATP6V1F, EMX2, GLT8D1, MRPL20, ZSCAN4, ZDHHC23, IMP3, AARSD1, NOP2, CLDND2, MMD, SLC47A1, ING1, ID1, PROCA1, MYBL2, CA8, TNFSF13B, CNOT2, CDH2, SREK1, ZFP82, IQCB1, HPS3, PLTP, MRPS17, ATXN1, SOX4, ENDOD1, CSNK1A1, HES4, RAB11FIP3, RGS2, RSBN1L, EIF4G2, MSX1, SCIN, TNFSF4, ALG14, PTGER4, SRSF2, METTL5, STX3, SPAG5, KDM4E, YAP1, SOX8, ARHGEF9, CKMT1B, FBXO15, BIRC2, CDHR4, GPR176, PLK2, MTHFD1, GRIN2A, BCL6, ONECUT2, ARL9, PRAMEF1, NGFR, PPDPF, VPS4B, H3C10, GTF2F1, NSA2, ANKRD36B, ARMCX3, LINGO1, MAPK6, CA2, TRIM49, CLSPN, PEBP1, GPR50, DNAJC4, GNPTG, TMEM263, ANKS6, USP46, SLC6A15, PIN4, THBS1, MRPS5, CHP1, PNMA8A, RSRP1, HSD11B1L, CCDC59, SAP18, CABP5, REST, NDUFB3, ARL4D, RBL2, POFUT4, TCOF1, PRAMEF20, SPRY1, CABYR, BARHL2, PNISR, SF3B4, INSM1, CCDC92, NGLY1, PDLIM5, COPS6, CPHXL, PTMA, BATF2, AOPEP, NOG, POGLUT3, ZNF580, EIF5B, ZC3H3, ATP5PO, SUGP2, ANKLE2, LITAF, CAMKK2, HLX, CHIC2, BACE1, SNAI1, EMP2, NME1, MSRB2, EBLN2, MT-CYB, RPS15A, RPLP2, TMEM243, LBH, CHRNA5, NADK2, GMCL1, RPL19, UBE2C, RCAN3, TIGD2, BCL2L2-PABPN1, ZHX3, VPS8, POLH, H2BC12, BLOC1S6, EN2, ACTB, CARMIL2, C2orf66, SPPL2A, SEPTIN8, IRF4, RAD21, FLVCR1, YBX3, CCNL1, MRPL34, RHOBTB3, DCAF16, SEPTIN2, DHDDS, PITX1, CIPC, PNMA1, IDH1, TRAPPC5, EXOSC1, LOC124906236, HLCS, PPEF2, USP33, FAU, LOC112268317, TBCB, FAM193B, TTF1, TRMT61B, RSBN1, CGGBP1, CELF4, SLC33A1, RCN2, LOC124900986, LOC124902693, PRIMPOL, GAR1, AURKA, SV2B, DARS1, PYGL, CLEC16A, OXCT1, SOBP, MSH2, POLR1E, PPP1R14B, POLR2I, ZNF664, JUN, PACSIN2, SOX3, DAP, H2AC17, PTPN9, SH2B2, ELK3, SGO1, DEPDC7, PDS5A, SEC23A, SLC25A4, H3C12, LOC124902530, TRNP1, C9orf40, PACRGL, CCDC106, DNLZ, AVIL, METTL4, ZDHHC21, RPL11, SULF2, P2RY1, PIGM, SELPLG, SAP25, ARID4A, BHLHE40, CFAP96, MCMBP, HSPA2, HMGXB4, TOX4, CAB39, PAQR6, DHRS2, SMIM26, SLC9D1, GADD45G, DDX60, TATDN2, CFAP68, HNRNPA1, DNAJC10, SUCO, RHOA, DDR2, SRSF7, ZNF593, H2BC17, DFFA, KIN, DDIT3, NEMF, FN1, ARMC5, FBXL12, EPHA4, IRX5, B2M, GXYLT2, CSNK1G2, GNG5, OVOL1, RP9, DIO3, NDUFA7, LPGAT1, PPIAL4A, MOB1A, KDM5A, EIF3L, RPL6, DDX21, TMEM209, PAFAH1B1, WDR11, DARS2, FAM133B, NDUFB5, RPS24, POLR2H, H2AC20, CENPS, TPT1, XPOT, RPL5, GNB1, COPB1, CITED2, DNAJC9, GNRH1, H2AZ2, OST4, NEFM, TIPARP, CSTB, FIGN, SPIN1, SLC60A2, BLMH, TCF24, CMC4, CLASRP, LZIC, LSR, ZFAT, YAF2, MYADM, PEG3, ABHD5, ITGA10, RPS20, NOP16, PWWP3A, RBBP6, THUMPD2, MAFB, RIPK4, EBPL, UQCC5, WASHC5, PRRT2, EFNA3, REEP1, SERTAD3, FAM20B, IFI44, RASL11B, RPL4, KPNA6, KLHL2, NPM1, DGUOK, TIMELESS, FAM162A, PDCD7, BTBD19, TAF1D, VEGFA, RPS12, MT1X, RASL11A, PRDX6, BKGD, FRG2B, JAK1, TIAL1, TRIR, CRISPLD2, SFR1, FOS, POT1, NEK8, RAC1, MYLIP, HPRT1, DSTYK, PCDH19, GEM, NFKBID, SLC43A2, TAMM41, HP1BP3, RBM25, H2AX, SCYL3, RPL35, TXNDC16, ID2, FCRLB, POU2F1, ADGRA2, RASGEF1B, NFIA, LUC7L3, RPL27A, FGF19, CDC42SE2, MT-CO3, RECQL, ERMAP, SEM1, TBX3, HCFC1R1, DUSP6, EDF1, RPL35A, OSR1, MAFF, LOC124904573, TMEM223, RPL31, CCDC141, C9orf72, KLF6, SLC34A2, VDR, H1-2, RPL22, MAN1A2, POLR1G, RDH11, CWF19L2, LIME1, IFITM3, GUCA1B, GPRC5B, TBCC, ADD3, TRIM48, UBE2L6, NMT1, NENF, IFRD1, CRISPLD1, GALM, BUD23, APPL2, DPY19L3, SNRPA, SPTBN1, TP53INP1, UQCRB, IL20RB, ADAMTS1, ENTR1, EFNA2, SLC23A2, MILR1, NOL12, TBCA, VAMP2, ODC1, CLCN3, RNF141, NEUROG2, FAHD1, CTPS2, TNFSF9, VGF, TMEM70, MRPL47, FOXM1, RIPPLY2, C11orf96, CDK5RAP3, EIF3J, ERRFI1, ISOC1, PNMA2, RASSF10, HSPB1, KXD1, ATP6V0C, ZFP36L2, RIMS2, ANKRD26, MT2A, SHISA3, TMEM268, APAF1, SETD6, SGK1, METTL26, GALNT1, PARVA, NOP53, PPIA, ELMO2, MBTPS1, IGDCC3, TTC12, MRPS26, SLC25A37, KLHDC2, SHH, MAP3K6, ATP5MC2, LMO3, NRGN, DLX3, SAP30L, DBI, ELAVL3, ATP5MG, TFDP1, GRK4, PSMG2, TXNDC17, MAPK9, POU2F2, GALNT18, PDLIM1, SLX4, HSDL1, KNOP1, CDK11A, PCBD2, ACY1, SPOP, RBBP7, SLC1A4, FBF1, CYP20A1, BNC2, SGF29, NR4A2, TRIM38, BTBD1, SNRPF, FAM90A1, PROCR, SUCLA2, PAQR7, FAM222B, NFIC, IER5, PLCG1, OSBPL2, METAP2, SNX19, TUBB2B, MKNK2, EIF1B, LARP7, SPCS3, PAIP2B, CTDNEP1, AKIRIN2, COL2A1, H2BC21, IRS2, C6orf120, ZNF703, TRIM36, GLT1D1, ZFP36L1, NUAK2, ALDH1A3, IGF2, ALS2, GNG2, POU4F1, CYB5D2, BCL11A, MARCHF9, H2AC13, PPIB, EGLN3, SREK1IP1, ACER3, FZD10, CCT4, C1orf35, SRRM1, CCNA1, ANAPC5, PIAS2, NNT, SEMA3C, TENT5A, DAD1, PDZD11, COMP, GPBP1, ZZEF1, RASD1, PGBD1, GADD45B, ARSJ, ULBP1, POLR2F, DLX2, SBNO1, GRPEL1, TUBB4B, SLC30A5, COL1A1, PHKA1, ANKRD42, ANKH, TDRKH, CCDC142, RPS15, GALNT15, SLC16A2, PLPBP, SPIN3, PRSS23, ALDH5A1, NAB1, TAF10, BRD9, C10orf95, EIF3M, SIX3, TBX1, TRMT11, CMSS1, RPL14, POLR1F, SAC3D1, RFPL4B, CAMTA1, MRPL41, MSX2, CCDC12, PRDM1, LAMP2, TGIF1, SOX7, H4C8, XPO1, ZBTB7A, YIPF6, RGS10, NACA, MYL6B, ERLIN2, PTRH2, MT-ND2, ANGEL2, PCDHGB3, SLC26A7, ZBED4, MT-ND6, JUND, H4C9, PLS3, BRD3OS, CZIB, COCH, ZNF98, ATP2C1, SEC61B, SF3A2, GPC4, PELP1, HACE1, LRRC17, PPM1A, MGAT4A, PMEPA1, COX7A2L, BMF, PRPF38B, EMC7, SAT1, SLC25A46, USP12, SETBP1, HYCC2, TMEM11, RHBDD1, ZNF75A, ARPC3, SUN1, RNF130, MAPKAP1, MRPS21, CCN2, EGR2, PABPC4, GLRX5, ADAR, NDUFAF8, ASRGL1, ASPH, GNAZ, LRRIQ1, SPDYA, EIF3E, RAB13, TNFRSF19, SPIN4, ZNF287, MARCHF3, IMMP2L, MTMR1, ZNF281, KAT14, PHF5A, KRTCAP2, RPL37A, FBXL22, FMNL3, SLC25A36, S1PR1, IRF1, RRBP1, SIPA1L1, C2orf76, SHLD2, PPM1N, TMOD2, ATF5, BAG5, DTX1, CCDC60, RPL38, MIXL1, ATF3, MPRIP, ZCCHC12, CKB, HAUS1, PRP4K, DENND6A, SLC18A3, C19orf53, YY1, ARL6IP4, ERF, PPP2R5D, TRIB1, SOX12, ANKRD36C, ATF4, DENND1A, MAGOHB, PHKG1, HIGD2A, MRPL18, FAM114A2, CBX4, ZIC2, FAT1, TMA7, DLL4, FANCD2, PAPOLA, TEX261, NFATC2IP, RPL36, PTGER3, GM2A, RDH5, RPS27, CFAP70, MMUT, ALDH3A2, SATB2, EFNB3, GCNA, LOC124902928, RPS6, SEC22B, CPSF2, RUNDC1, UBA52, BAZ1A, CITED4, SRGAP2C, POU3F3, PTMS, FIZ1, RPS13, TXNDC11, GID8, B4GALT6, FOXD1, LPXN, WDFY1, RRM1, ADORA2B, LSMEM1, CDCA7, MFN1, RND3, XPO7, PCGF1, RPL13, PKM, PI4K2B, LHX4, DCAF8, RPL34, CRY1, SERINC3, MARCKSL1, ZFPM1, DPYSL3, DLEU7, XRCC5, LYPLAL1, ARID4B, FAM117A, SERTAD1, MIX23, UPF3B, MRPS33, PRAMEF12, RREB1, RHOV, ILF3, DYNLRB1, NRDC, RPL24, CIRSR, MSI1, UNC13B, ZNF791, RPL23A, SEC62, SKP2, ERICH1, TOPBP1, LOXL1, RIDA, WDHD1, PSMA7, PPFIA2, YWHAZ, RNASEH2C, ZNF518B, TNFRSF10D, BTBD3, COX6C, AREG, LOC124902561, ALCAM, HAND1, OXA1L, CCDC137, BCL2L11, TAF4B, TLE4, CDKL2, ZIC3, SRRD, GTF2H5, SNRNP35, NDUFV2, CAP2, KLF4, DCAF10, MT-ND4, ZCRB1, RNF149, SLIT2, ATP5PD, MT-ND1, ZNF121, TRIM2, SH3BGRL3, FBXW7, DCAF4L1, RFPL4AL1, ATG12, SRSF11, FSCN2, PIM3, SNX6, TUBA4A, SMYD3, SAAL1, LANCL1, FLNC, MORN2, SANBR, ZFP41, RPS27L, ANKRD54, MRPS15, UNC13A, NDUFB1, FRA10AC1, SOX9, RPL15, MBD3L2B, H2AC8, RPS16, RPL32, TRIM49B, ZNF296, KIF24, TMSB10, GTF3C6, UBE3B, MED19, MIDN, IL17RD, PLPPR4, H3Y2, CETN3, HYPK, TRAPPC1, SLC2A4RG, RGS12, MUC3A, EPB41, GARIN1A, RPS7, RAP2C, CDKN2D, FOXP1, H4C2, ARRDC4, SEC11A, SDK2, ZNF706, TRAK1, TIMM23, PPARGC1A, RPL7, WDR53, LRRC69, CUL4B, HACD3, IFT20, ETFDH, NTM, SNRPB2, PTPN11, WDR31, EIF5, HOXC9, HPS4, THOC7, RHOB, GLI2, GLDC, MTDH, TZMP1, UBQLN1, DYNC2I1, NDRG3, TRMT112, YARS2, UFC1, MIEN1, PSMG4, HNRNPAB, EMC6, HAP1, NXF1, USP40, ESF1, FADS6, PHC1, NEDD4, PHIP, PPIP5K2, PSMC1, H2BC5, WDR74, SRP19, ZSCAN5C, PTPMT1, TAF3, RPS6KA6, LACTBL1, TIGD1, DSC3, AGO4, GALNT17, ATP11C, IER5L, PDCL3, CDS2, MRPL50, ADM, H3Y1, THOC2, POLR1C, SPATA25, KLHL12, UQCR10, NEUROG1, MAGOH, EXOC1, LYAR, MTMR6, RRS1, SIX2, IGBP1, SNAP23, RPA4, ISL2, LOC124906092, CCN1, CHD1L, RPL12, RPL37, DDX46, ABCC2, SRSF8, CCKAR, DDX18, JADE1, CCDC34, GNG4, DYNC1LI1, RSL24D1, RPL30, TXN, SRSF3, ADRB2, TAMALIN, NFATC3, H4C5, TRIM49C, KANK2, KCNK6, SYCE1L, PPIH, PGK1, ZBTB2, PPP1R12A, EIF2S1, RPL23, RFPL4A, DPY19L1, SHROOM2, RPL28, RPS4Y1, SPACA6, PITRM1, ZNF778, NPIPB3, GATA2, PHF6, SORL1, RHBDL3, ELOF1, ZCCHC3, SLC30A7, C5orf63, NFKBIA, TMED8, JUNB, RPL18, NRP2, FGF9, RRAS, PRPSAP2, STAC, RWDD1, MIS18A, STK26, WARS1, MPHOSPH8, AMPH, DDIT4, WBP4, TUBA1C, GBX2, C12orf43, DYNLL1, TUBB6, RCBTB1, CSPP1, PAM, SOCS1, GPR21, MED26, DIS3L, ERBB2, KIF21A, GRPEL2, VIM, NOTCH2NLC, RNF26, RALBP1, PHF20, MT-CO1, RAP1GDS1, ARHGEF12, GDAP1, KLF2, WDR19, ZNF532, TRIM51G, HES7, LOC122526780, PRRT3, ZNF10, CYP1A1, PIGN, MAF, DUSP4, ATP5ME, GCLC, ATP6V0E1, RBMX2, NPTX2, LOC124901232, PFDN2, WIPF2, PREPL, KCNN2, CLIC4, RAB6B, CXCR4, ARC, JKAMP, ATP5F1D, ECT2, MEX3A, TMEM41A, TRIM51, ZDHHC3, NDUFB4, NIP7, PCDH7, LMOD3, ADM5, PTRHD1, S100PBP, HSPA13, NT5C2, BRD10, SPRYD4, ZNF773, ERI2, ARMCX5, GRAMD2B, SMAD7, TSPYL2, TENT5C, PLCE1, IRAK4, IDS, HIBCH, PJA2, MZT2A, UNCX, NSD2, ZNF827, JPT1, XPNPEP1, BORCS7, IMPACT, KLF18, RPL22L1, RTF1, PSMA3, UBL3, RPS3A, NAA20, LOC124900276, MTF2, GSC, CMBL, EPOR, COX6A1, CYFIP2, HOXD1, SP3, IGFN1, POU3F1, ZNF503, SOX11, SCML1, PRPS1, RTN4RL1, SLC11A2, INPP4A, ZSCAN5B, CNOT8, B4GALNT1, LARGE2, NME4, DENND2C, EGR3, MTRFR, YWHAQ, ATP2B4, MRPL17, FAM181B, ZWILCH, MAP2K4, CSKMT, GNAI2

Column: mmc5.xlsx-Sheet1-Unnamed_40
Genes (944): ATP2C1, NXF1, INTS8, BCAS3, MAFB, RGS16, TAF3, WIPF2, HCFC2, FIGNL1, MYRF, OPN3, PINK1, DFFA, KIF21A, ACVR1, TIMM17A, FRG2C, AANAT, OLFM2, DEPDC7, POU2F1, DDIT4, SMU1, VPS4A, ARHGEF3, HSPH1, MAB21L1, EED, TLE4, MGST1, DIPK1B, TBC1D32, IER5L, EFNB1, PRKD1, RNASEH2C, SUCLG2, POLR1G, LOC124900276, PSMG1, PCDH10, MAP2K6, CBX6, PROSER2, ENO1, THOC2, LBH, RCN2, ZFP36L2, VMA12, KLF4, IL11RA, CAT, SPRED2, GCLM, RIOK3, GINS2, ATP1B2, PTCHD1, LOXL1, C3orf70, AAMP, HAND1, NET1, CCNE2, IDH1, KDM4E, SCRT2, GRM6, PMEPA1, ARL4D, HK1, PLS3, PRKAR2A, MCF2L2, LRATD1, TUBB4B, ACTR6, PBXIP1, MRPL34, NFIA, INTS10, OVOL1, ISLR2, USP42, KLF18, CEND1, LINGO1, TRMT11, WFIKKN2, PARVA, PHF20, HMGXB4, BLMH, BRD8, PTGER4, GINS4, TUBB2A, DNAJC9, ZNF714, ST3GAL1, POU5F1B, RHOV, LANCL2, CHEK2, RFPL4A, RASL11A, ZNF503, VMA21, MCM4, SLC4A7, RMI2, DENND1A, PEBP1, CA2, MMUT, ALG8, LOC124905331, LYPD6, SOX15, PTP4A2, RBBP6, MT-CO3, MTDH, FAM161A, CHAC2, AP1S2, HSP90AA1, LAP3, B3GALT1, GLA, GLT1D1, SLC25A37, AEBP1, EFNB2, USP2, SLC1A3, KAT7, TLNRD1, MYLIP, CENPU, DLD, SGMS2, SLC34A2, CRABP2, PIGG, LSR, PPP2R3C, ZNF101, USP27X, CTSV, ADAT1, DDAH1, ABHD5, F2R, ASH2L, RXRG, ZNF367, ASRGL1, PGK1, LMO4, GPR50, PRKRA, EGLN3, GRID1, SBNO1, NRBP2, DSTYK, RIMS2, CHMP1B, SPOP, EXTL2, BMPR1A, SEPTIN4, STX3, ZDHHC14, C6orf120, NPTX2, RPL14, GTF2F1, ARHGAP31, DCTN2, GRPEL2, TRIM72, DTL, MCM3, C18orf54, PRXL2A, CXCR4, ACTR3C, C1GALT1, NPPC, TRIM49, TM9SF2, TACC1, DCAF8, LOC112268317, PAG1, PIGM, CCDC137, RASD1, DNASE2, HES1, LMOD3, FAM90A1, ELAC1, DONSON, NUCKS1, SFXN2, VEGFB, RBM47, SATB2, LYRM7, TUBGCP4, SOX11, FOXRED2, SAC3D1, CHRM3, CXADR, CAPN2, RRAS, TNFRSF10D, SLC9A2, LNP1, TTC23, FAM222B, DUSP6, SLC17A7, BPIFB4, ACTA2, BRI3BP, ADCK1, GSTM2, RELL1, MAN1A2, RAP1GDS1, MSI1, PPFIA2, ZMYND19, RCAN2, MBD3L2B, DPYSL5, GALC, DDX55, NFIX, SOWAHC, RSBN1L, LARP1, TRIM36, C2orf66, KLHDC2, KYAT3, NPTN, SDF2L1, UCKL1, CHRNA5, PRAMEF12, DUXB, BRD10, RFC3, PRAMEF20, SCML1, AFG2A, SLBP, TTC8, ZNF296, LOC124901232, LGMN, NLRP11, PCBD2, AFTPH, LDLRAD3, FYRD1, PRCP, UNG, CCN1, CNIH2, SLC23A3, SOX3, FARP1, TMEM126B, FLVCR1, BASP1, PRRG4, POLH, NOTCH2NLC, MUC3A, LRRC4, RBPJ, BRD3, IRS2, H4C8, XRCC6, ZSCAN5B, CLCN4, DIS3L, ERBB3, SUSD5, CDHR4, CORO2A, TMEM245, RAC1, POU3F3, GRK5, DDX21, FZD8, SLC18A3, SOX12, DIPK2A, SLC28A3, SKP2, ZFP82, POFUT4, SRSF8, DLK2, EMP2, RPGRIP1, ISOC1, TGFBR3, WDR89, SNTB2, ABHD6, B4GALNT4, PRKX, TRIM51G, MED26, ZNF425, SPRY1, ZBTB7A, VCP, KLF6, IFFO1, CKB, KLF5, H3C12, DDX18, CEP43, ZNF281, GRK4, HELLS, RCOR2, INTU, TENT4B, TTC12, NFIC, ATP6V1H, FIZ1, RNF14, CRX, RIMKLB, PMAIP1, SHISA7, FUS, PCNA, RBM15, TOP2A, COL1A1, AP4B1, RAB17, SAP25, FAM76A, RASGEF1B, TRIM33, UNC5B, TAF4B, METTL25, SLAIN1, SLIT2, MINDY2, LFNG, BCL11A, LIPA, ING1, CEP41, RGS2, RASL11B, CAMK2G, ATP1B1, ARC, TRIM13, RMP64, CSNK1E, CDON, VPS33A, KLHL8, LSMEM1, H2BC21, SLC40A1, SLC20A1, TOX4, LMNB1, ARID3A, PHIP, EGR2, YAF2, GRIK4, ODC1, GNAI2, HES7, PSMD1, CCN2, LITAF, DPYSL2, TRIM49C, ATXN1, ILDR2, HP1BP3, FGF18, PKM, NRGN, CSKMT, UGP2, IGDCC3, BCL2L2-PABPN1, TRIM48, REP15, IARS2, VDR, MAP3K20, GRM2, DTNA, ZFPM1, CHD2, IP6K2, SNAP23, MTA1, ZKSCAN1, WDR1, ANKS1B, GLI2, TMEM41A, INIP, CABP7, JUNB, KCNK6, LOC102723553, CEBPG, FAM222A, CENPS, PPM1K, ZSCAN5C, RBMX2, GPRC5B, FOXP1, GDAP1, COPS4, HES4, HSD17B7, ATOSA, TUBA4A, H2AX, SERPINB1, DUSP4, SUDS3, NRARP, CTDNEP1, APPL2, UGT3A1, KCNF1, EPAS1, TMEM74, KCTD18, MLLT1, LOC124903566, GFRA2, ANAPC7, RRS1, CHP1, RCHY1, GADD45B, IFRD1, PCDH7, ADAMTS15, IGF2, CCDC117, SRGAP2C, C1orf21, IMPACT, CYB5R5, PELI1, COPB1, AHR, CDK5RAP1, BAG2, HNRNPK, ZFYVE21, NDUFS2, SRSF7, NHSL1, RNF150, ING4, TTBK2, NANOS1, CAMK2N1, LRRC58, GRSF1, POLR1F, BARD1, GSC, TFIP11, OSBPL6, RAD51, C5orf63, SYNJ2, TLCD1, HPS3, MT1X, ELAVL3, PGGT1B, APBB1IP, ABHD4, FRG2B, FBXW7, KIFAP3, ZWINT, RFTN1, CNOT8, LRRC69, PLEKHA7, PIAS2, ID4, FADS1, BHLHE40, FBXO32, KAT14, ARL15, TIGAR, ADAMTS2, TMEM260, MBD3L2, SOX8, LIN52, SLC25A21, NAP1L3, SAMD5, EPHA4, RGS10, TSC22D1, TNC, PLK2, EFHD2, MKNK2, SGSH, ZFAT, ACER3, FAM133B, TXNDC11, RNF152, PAQR4, RAB33B, C6orf132, JUND, GMEB1, ZNRF2, EIF4G2, CABLES2, AASS, BMP7, TMEM81, HOXD1, SERINC1, ARHGAP26, TMEM65, DIO3, HEXIM1, YY1, THUMPD2, MAFF, SSTR2, RHOA, THNSL2, RRBP1, LPP, SPC24, DUSP12, CTDSPL, BCL2L11, DLL4, TRIM49B, SNRNP35, PLS1, SREK1IP1, KCNG3, ZNF730, SOX9, SGK1, CITED2, FOS, KCNN3, PRKAR1B, IVNS1ABP, TNRC6A, NMT1, KPNA6, VEGFA, LRRC1, MTF2, PGAM1, TNFSF4, SRGAP1, DCT, SBK1, RBM3, FAM124A, DCAF10, BPNT1, CRISPLD1, CFAP96, CLSPN, C1orf35, C1D, H3Y2, DHX33, MBOAT2, RTN1, GNAO1, SOBP, FIGN, RASSF10, QRSL1, CACNG5, CCDC106, LRRC27, PLPP6, CHD1L, SGO1, SLF1, SEZ6L, NFIB, DENND2C, ZCCHC8, CCDC34, MAFA, NOM1, ZSCAN4, METTL15, OSR1, BCO1, RTN4RL2, PLK1, FAM135B, BECN1, CENPI, SERPINB6, NME7, WDR53, ABCC2, CHAC1, THBS1, AURKA, H3Y1, DCAF4, HYCC2, BAG1, SLC30A7, SAPCD2, DSCC1, NRSN1, DCAF7, GATAD2A, PDLIM5, ZCCHC12, LMO3, BATF3, WBP4, CHAF1A, GRIN2D, SLC35A5, DIPK1A, PNO1, BNC2, CHD7, PRR36, DDO, NDUFAF3, CENPK, FOXD1, ZNF418, WARS1, RFPL4AL1, SAR1B, SNUPN, CPHXL, CADM4, INSIG1, ZNF839, GABARAPL1, GATA2, MAFG, LONRF3, PSMD11, P3H1, VGF, NDUFA10, JAM2, NXNL1, MNS1, JUN, TRIM51, GPR155, TUBB2B, RRAGD, TNFRSF21, PNPLA3, ZNF14, LGALSL, MAPKAPK5, ARID5B, CDKN1B, PPP1R21, XIAP, CXXC5, SAMD12, IL21R, RFPL4B, NAV1, BBX, E2F3, TM4SF18, MYO18B, CENPB, PWP1, CRISPLD2, ATF3, SLC71A2, PSRC1, TSPAN5, TNFAIP8, CHD4, POU3F1, TUBA1B, SCD5, ADI1, LRP11, CTSF, ZC3HAV1L, C6orf141, ECI2, SERINC3, INSR, AREG, MAGI1, BOC, GSAP, MARCHF3, SPATA25, MIDN, EIPR1, PLPPR5, OSR2, MTFR2, SLC2A9, GYS1, GBE1, FTO, RRP1B, PRPS2, TLE3, GCNA, TSPAN13, KDM5A, DMTN, ZNF276, PPM1N, TMTC2, LOC124900986, MT2A, MSX1, UCP2, GJD2, PTMA, TMEM263, NPS, ABHD17C, E2F5, DCP1A, ONECUT2, REEP3, HIVEP3, PRDM1, TCOF1, CARM1, LOC122526780, NDRG3, CDC6, CMIP, AMMECR1, NRBP1, HOOK3, CDC25A, IRF4, FYTTD1, TP73, DUSP7, ULBP1, GPR21, ICAM1, CUX2, RAB3IP, ARFIP2, IRAK4, OSBP2, EXOC1, HSPB1, RAB3B, TNFSF9, CDK2, CHSY1, COL8A1, MT-CO1, RAD51AP1, STEEP1, CHSY3, MAPK3, RUNX3, NFATC2IP, METTL22, SEMA6A, SAMM50, JKAMP, GADD45G, PCDH19, KNOP1, NUP62, UBA5, TRMT1L, METTL21A, UHRF1, CCDC141, SAMD4B, SMG9, GABRB2, CELF1, HLCS, GMNN, SLC17A5, TMEM97, SPON1, BAZ2A, ZNF813, SETBP1, MAP2K7, RUNX1T1, FEN1, SLC16A10, TSNAX, EGR3, DAP, AP2M1, TAF11L14, MCM10, GATM, PRAMEF1, GPN1, NT5C2, BCL6, CAMTA1, NGFR, MAP2K4, SIL1, SCN3A, HMCN1, HAP1, EFNA2, KHSRP, RARS1, COL25A1, TBCEL, GAN, AGMAT, PPP3CA, CEMIP2, GALNT15, DHFR, SULF2, TEX14, RUNDC1, CELF4, PNMA1, ASB4, YIPF1, PRMT3, TFB2M, BABAM2, RPL37, MUTYH, CTU2, EIF5, TIAM2, ARL4C, JPH1, PDE4A, JADE1, PCDHGB3, PDCD7, MEX3C, NFATC3, POLD3, TTC19, RDH11, OSBPL2, AFDN, RBPMS2, CHRNA1, PAWR, AKIRIN1, SIX2, SNURF, RSRP1, ID2, INTS6, HSPA2, CBX4, METTL6, MIS18A, PELI2, PON2, RRP36, PUM1, GLT8D1, SHB, TCF15, ZFP36L1, RBMS1, ADAMTS1, MELK, WNT10B, ZNF627, ST8SIA1, MAP3K9, MTMR14, PURA, SUCLA2, EFCAB10, WSB2, CSPP1, CD70, ERRFI1, THOC5, TLE2, ADM, MED6, CALCOCO1

Column: mmc5.xlsx-Sheet1-Unnamed_44
Genes (1059): COMMD10, DPP4, NAV2, CLU, SPRTN, ERFE, TOX3, LMO2, STUM, ZNF418, ZNF691, TMED10, PREB, LRATD2, TMEM130, PEX5L, SAMD5, ZNF774, DEDD2, MSL2, PFKP, DTYMK, PPP1R13L, PYGL, MGAT5, FAM78A, SFI1, PRIM1, LRRC38, BCAS4, ZC3H7A, PCARE, GRIN2A, ZNF10, CCT2, TFDP2, LHX4, CYP1B1, ATPSCKMT, RNF24, WLS, LETMD1, GALNT16, TESK1, ZFPL1, RASSF3, SBSPON, NATD1, FDXACB1, ARHGAP26, TRIM4, SHTN1, CDC6, PDE5A, CAMSAP3, SH3GL2, TNIP1, EPDR1, MAPK10, SV2C, TUBA4A, CCIN, DNAJC22, PDE1C, VSTM2L, RRAGD, DNAJB1, SH3BP5, NANP, TLCD3B, BHLHE40, ODC1, AIG1, NFATC1, CACNB3, FGF17, IGSF11, SMYD2, ANXA7, FBLN1, ENPP5, SLC1A3, GPR155, VPS45, INSR, FGFR3, GRPEL2, PAM, SEMA4G, MKX, CD163L1, CIB2, GALNT17, SPOCK1, GABRB2, MGAT5B, NAPG, AMPH, SLC27A2, PRODH, RASSF2, GDF11, ITGA6, STAC3, ANKRD33, MDGA1, PRPF40B, MYRF, MECOM, LANCL2, SLC2A1, TRPC1, SNUPN, ATF5, SH2B3, PELI1, SLC47A1, TXN2, JAG1, SANBR, DOC2A, IGSF3, ABRAXAS1, SORBS2, STAT3, FRMD3, ATP8A1, GXYLT2, AKNAD1, CNDP2, GARNL3, C1orf21, HKDC1, CXCL11, PIWIL2, CDCA7L, SLC2A3, FZD5, MANEAL, DCT, ELK3, NSG2, PIM1, GSN, CFAP251, ALDOC, EIF2S3, CASKIN1, NOA1, PARD3B, NRG1, SPECC1, PURG, SUN1, MAK, SRPX, MAN1C1, PRKAR1B, SEMA3F, TSPAN15, FOXO1, AFAP1L1, SLC9A7, KDM4C, FOLR1, WWC1, GMPR, CNR1, CADM1, ENTPD2, MOCS1, RTN4, TMEM269, CCNY, PDE2A, ARRDC4, CACNB1, KDM1B, GRAMD1C, NHS, SUPT4H1, NXF1, DOCK3, GLE1, VCL, RASGEF1B, SDK1, FAM124A, CACNA1H, C2orf69, NDUFAF7, SETMAR, SYT6, STOM, COPS8, SRSF12, IDI1, PLCB2, EPHA4, STC2, KIF12, INIP, NANOS1, NCOA4, LPAR3, MELTF, PPP1R16B, PLEKHH1, FBN3, XBP1, ZNF514, CRX, CRABP2, ACAT2, CHN2, ZNF419, MLLT3, AKIP1, RHBDL3, DHRS7, SYNPO, OLAH, ZNF227, ZNF530, MYCL, BTN2A2, USP10, CCNI, DAND5, MPP7, GMPS, BAZ2A, NFYA, CAMK2B, TIGD1, CCDC60, SRSF5, XRCC5, PPP1CC, LHFPL6, RMP64, RNF152, NFASC, GRK5, ACOX2, PDIA4, EFCAB10, IL17B, ANKZF1, ZNF850, RAB3C, PROM1, SLC22A23, PIP4K2A, ARSL, CCPG1, ZNF420, CCDC92, KLHDC8A, SIX4, YIPF1, ARHGEF37, PPIE, NSMAF, MAT2B, U2AF2, LINGO1, MMP2, CDH11, ERBB3, P4HB, PSTPIP2, CSTF2, TOM1L1, VMA12, POFUT4, LAMB1, LZTS3, SCFD2, BICD2, UNC5A, MIPEP, GABBR2, TIAM2, COG7, GPR173, RTBDN, CEACAM19, ICAM3, BLMH, MRPL49, PSEN2, LDLRAP1, NHLRC3, NOTCH3, ENO3, TUBA1A, MPP1, RCOR2, PNMA2, TPPP3, TNPO3, SNRNP25, LRRC10B, CCDC177, KAT14, ADAMTSL1, UGT8, MYEF2, HSPA5, TMEM209, ARRDC3, BNIP3L, ALYREF, QPRT, TSHZ3, OLFML3, CADM2, SEPTIN4, EHBP1L1, ZNF550, PAIP2B, WDFY1, KAZN, PSMC2, ARG2, ZNF136, POU4F1, PRKCD, NCKAP5, OSBPL10, STAG3, SCD5, RNF150, HMX2, HSPH1, TRIM52, PKNOX1, EPN2, DMBX1, SMAD1, MYRIP, TFCP2L1, LMO4, TSN, KIAA0040, ERG, SCML1, APTX, SEL1L3, SSR3, PDK1, STPG1, DIPK1A, EIF2B1, CHRM4, GLI2, SUMO3, KLHL29, PGGHG, LRRC1, MON1A, POU4F2, MPV17L2, FHOD3, SEZ6L, CACNB2, ARSF, BMP7, ZMPSTE24, PAPPA2, ANKMY2, TFIP11, PRKAA2, TTC17, TRERF1, ARL4D, SLC39A11, MFSD2A, CLK3, ZNF555, RABIF, IRF2BPL, RNF14, JPH3, LRRC46, GUCA1B, MTCL1, ANKDD1A, SLC45A3, NRG3, BATF2, MICAL1, PTGFRN, KCNN3, PRTG, CDC42EP3, GATB, SLC44A2, SLA, PKIA, VAC14, COQ7, NRP2, PKNOX2, POU2F1, TBCEL, ATP1B2, SLC12A2, NR1H3, MED29, GPC3, LBH, JUP, TOMM34, CCDC183, SLC30A5, BAIAP2L1, VTI1B, AP5S1, MANF, RNF145, ANTXR2, CA12, ARRB1, NRARP, CERKL, RHPN2, AKAP8L, PRUNE2, DLEU7, SLC35F4, SAMD8, TUFT1, SLC34A2, DISP2, PARD6B, NTNG2, EPB41L4B, WDR26, SHROOM2, TMEM65, KCNMB4, FGF2, OPTN, LNP1, AACS, LRIG2, FAM117A, CLIP4, RHOB, IGFBPL1, P2RX3, PECR, HMCN1, TYRO3, MCTP1, YPEL5, PGM1, COPS4, NEDD4L, PLA2G12B, ABCC8, MARK4, ZFAND1, GASK1B, AFF1, TP53INP2, SLC29A4, MYADM, FSTL5, BZW1, CAB39L, ERBB4, CERK, EFNA5, CXADR, GPR26, TSPAN18, HAUS2, OAZ3, DNAJB5, MBNL3, ATG16L2, ZNF814, ZMIZ2, ZNF529, SIPA1L1, STEEP1, PDE6A, ADI1, DDIT4, LAMC1, COL8A1, NXN, LOC124900276, TLE4, TENT4A, TGFBR3, YWHAQ, CMBL, UBE2L6, PCSK5, BAG1, PELI2, ZNF695, ENAM, PRKCE, TMEM132C, ANKS6, PCBP2, PPA2, DDAH1, IL17D, ZEB2, HK2, MAN2B2, SYK, SPRED2, STIM1, TYMS, FZD6, ZFAND2A, EEPD1, PPM1J, TBC1D1, KCTD6, EIF4G2, BEND3, RIMKLA, IDH3A, ZNF135, ZNF594, FXYD3, SLC6A17, TTC27, CRELD2, HCN2, TMEM63B, USP44, NFE2L3, LMBRD1, PDGFRL, KCNF1, C1QL1, NRXN3, TTC39B, ZDHHC9, CDK2AP2, NIPSNAP3B, NMD3, LEFTY2, ACTR3C, HBEGF, AGAP2, CACNB4, MAGI1, SEPHS1, MOCS2, C2CD4A, TCP11L2, FHIP1A, JRKL, TMEM43, GLDC, CREB5, GPRC5B, ZNF549, ADAMTS8, TXNIP, SLC1A1, RTN1, COX6B2, ADAMTS9, ACSL6, VPS25, CDS1, KDM5B, CPLX2, USP35, ZNF283, RFXAP, ADARB1, NPHS1, B4GALNT4, VAMP3, RFTN1, TOGARAM2, TTC8, PLPBP, HSF2, GNRHR, CACNG5, ZSCAN18, DCX, GNGT2, PPARGC1B, CTCFL, ELL3, WSB1, RGL1, ZNF329, AMPD3, AK4, PLPP5, SOX9, C1GALT1, PRMT2, MYBPHL, FRMPD1, ATG10, PKP2, MLF1, HSPA6, KICS2, KDM3A, KLHL7, CCDC167, CREB3L2, THRB, PIPOX, CASP3, HIF3A, SETD3, PLXDC1, SESN1, DNAJC3, LGR6, PIK3AP1, EYS, WDR27, KLF9, BCL2L1, ABHD15, HS3ST5, LRRC8D, PLS1, VCP, COL19A1, DMAP1, KCNG4, CD101, TMEM108, KLF2, MAMDC2, HSPA2, DSN1, FAM219A, ZNF160, EFHD2, BCO1, LRRC4, LTA4H, SEMA6D, LGMN, SLC16A10, GPN1, MAFA, RXRG, C1orf115, NPL, ZNF451, SRPRA, SPEG, ARL2BP, TP53I3, SLC35B1, TTYH2, PTPN14, C1orf53, HPCA, ADAMTS4, ST3GAL5, MINDY2, NACC2, TIRAP, NFKBIE, HGSNAT, SELENOH, PSMD9, FSD1L, ROBO4, PSMC6, PTGS1, KIF17, LMNTD1, BRSK1, JAZF1, THRSP, SLC13A2, RXYLT1, TINCR, ZFYVE28, ACTN1, PLEKHO1, PTPN3, FAM135B, RBM3, TM2D2, POP4, EGLN1, PRIMPOL, COX18, LPAR2, COL4A3, ELFN1, CENPX, ZDHHC22, ANKRD27, LIPG, F11R, CDCA7, FOXD1, PDZRN3, TEKT5, TCF7, MCAM, TAF9B, MYLK, SAT1, FGGY, SEMA5B, KAT5, ACOT11, PSMD11, ZNF134, AKIRIN1, DDHD2, SLC60A1, DPH3, TRUB2, PCYT1A, OGA, SLC4A8, P4HA1, MIMS2, EPHA2, KAT2B, JARID2, NQO1, FOXO3, FKBP10, STARD9, LRCH1, DOLK, TMEM38B, FNDC5, LRRC8A, LACTBL1, ARMCX3, SAMD4A, CDK8, EIF5, CNN3, CDK14, ARSB, KIF13B, ZNF667, GALNT18, NSG1, GCLM, SLAIN1, DGCR6, COX4I2, HERPUD1, CDKN1B, GPSM2, NHEJ1, FAM149A, GAN, NRG2, EMB, CLMN, SFXN5, VAT1L, ARK2C, PSMD8, FRMD4B, LARGE1, TMEM67, TIFA, MRPL27, LDLRAD4, SPR, GNB3, MTSS2, CNOT9, GPR160, COL27A1, LGALSL, TIMM13, LTBP1, TCEANC2, ZNF274, FBXO15, KIAA2012, B3GALT1, B3GNT2, TLE3, KCTD21, BNIP3, SLC38A7, BLACAT1, HTRA1, CLDN19, ZNF121, PLEKHA7, PALM, AKR1B10, RASSF10, KCTD15, CA11, CORO1A, CTSA, DDR2, PPP2R2B, KCNV2, INTS10, HES7, GRAMD1B, KCNA4, NDRG1, RGS20, SUSD2, PLEKHH2, PIK3CD, GRIA1, WARS1, CRIM1, NEFL, SH2D4B, CASP8, BRMS1, RECK, DNAJB9, PXN, TDRP, TAFA3, CENPV, CLSTN1, NCOA5, RIPK1, TCTA, STAG1, NKD1, SHISA9, NID1, SH2D3A, ZBTB18, AEBP2, MYOG, ZNF141, ZNF277, AHNAK2, IFNGR1, PRELP, SLC13A4, NOL4L, ZHX2, OSCP1, STON2, CDKAL1, CCDC150, CTBS, P3H1, BBS7, EFCAB11, SLC28A3, FZD10, IGBP1, SHF, FCHO1, ENTPD7, PHTF1, SNF8, TIMCC, ZNF256, VPS33A, ABHD4, SH3BP1, NPTX1, SUSD5, MAP3K15, GSG1, CXCR4, GNPNAT1, MRPS7, SELENBP1, TCAIM, METTL25, KIRREL2, NEDD9, RNF125, MTO1, GNB5, HMGCS1, COL16A1, BAG2, OTUD7B, SERP1, RIMKLB, CRYAB, ELAPOR1, TPMT, DMD, DMTN, EPHB2, LMCD1, TRPC5, MTURN, CDK18, ZNF717, UBE2E1, OLFML2A, AGTPBP1, VASH1, MSRB3, VEGFA, ZNF423, CTNND2, UBE2E2, DYM, YPEL1, PRSS8, ADGRA2, CHD5, PRKCH, SLC44A1, PITPNC1, GAL3ST4, LRRC59, CAMK1D, RGS9BP, L3MBTL3, NPPC, RPGRIP1, PLXNA4, CORO2B, EPAS1, SYNJ2, DEPP1, POLR1E, ADGRL3, GCLC, TRA2A, PPIL1, GREB1L, MOV10, ZNF226, ZNF891, CORO2A, ZNF284, CDH26, SLC8A2, RABL2B, PPFIA4, UCHL1, RP1L1, CBFB, MAPK4, SLC25A21, ATP2B3, MLLT11, SCRN1, VLDLR, SLC38A6, RASGRP3, AAGAB, ARHGEF9, LEPR, MFAP3L, AP3B2, COL22A1, TP53I11, CALML4, PTCHD1, RPS19BP1, ZNF790, SELENOT, SEC14L2, ANAPC15, BID, BMP8B, SNX14, RPS6KA5, CAT, NSFL1C, COMMD9, IFRD1, GLS2, RBM47, GHITM, TMCC3, SIRPA, RBM20, PSMB6, SLC10A3, OLIG2, NRXN2, FMNL1, RPP40, APH1B, MYLIP, TMEM45A, JPH1, ZIK1, CCDC97, COL6A2, NIF3L1, MRGPRE, CHST11, POGLUT1, GPC4, MEGF11, PLOD2, ZNF709, ZNF250, ST3GAL1, ACBD4, SEMA3C, TMEM74, DENND2C, AVEN, IDH1, MTF2, CABLES2, ENPEP, CARMIL1, NINL, LITAF, PDLIM1, BICC1, NRBP2, GRAMD2B, KLHDC2, PALM2AKAP2, RMND1, CDH15, ALPL, PCOLCE, MRPS25, CCL26, TMEM51, RGS19, SLC7A14, TXNDC15, MAP2K6, MANBA, ROBO3, DOCK8, SKIC8, MATN2, UGDH, SLC25A15, SNX10, RAPGEF4, RAB3B, LOC124903734, RYR1

Column: mmc5.xlsx-Sheet1-Unnamed_48
Genes (89): RBBP7, MTHFD1L, FAM43A, YPEL1, CHEK2, SLC2A12, MANEAL, ATCAY, RHOB, EGR2, AVEN, LZTS3, A2M, RGMA, SFI1, BCL6, LNP1, ABCA1, CCNG2, HAND1, NAP1L3, PARVA, ALDH5A1, COL16A1, PPP2R5C, ABCG1, PCED1A, C11orf87, ADAMTS1, COXFA4L2, RASD1, CCNB2, COL6A3, SRXN1, CALCOCO1, POLR1E, SUSD5, LANCL2, MANBA, PIF1, COL1A1, VMA12, PLP1, SRPX2, PBXIP1, TFAP2C, RUFY3, SPRY4, ARHGEF25, SPRY2, SCFD2, RPRM, GPSM2, KLHL2, METTL3, DLX3, ZC3H12A, TRPM8, EMP1, NEURL1B, BKGD, IDI1, EPHA4, ATG16L2, MATCAP1, BAG1, BTG2, NOP2, DIO3, GDAP1, PLCB3, GCLM, GNB3, WSB1, NRBP2, RTL9, COA7, CA2, HMGCS1, TIPE1, TMEM97, MAMDC4, GDPD1, LPCAT3, GADD45B, HSF4, SATB2, NDRG1, SMTN

Column: mmc5.xlsx-Sheet1-Unnamed_50
Genes (201): GANC, MMP2, EGR3, BICD2, DLX3, MPPED1, MUC3A, TRIM49B, RBM24, ZNF408, POU4F2, NUCB1, LBH, ZNF574, DLX2, TBX21, BCL10, GCNA, MAP3K8, WWC3, CCN2, RCOR3, CCDC137, SGK1, DDIT4, MYOD1, ARC, SLC7A11, THBD, LOC102724428, ADAMTS12, FOXG1, PLP1, CYB5R5, ZCCHC3, NKX2-2, MYLIP, DUSP2, ARRDC4, KLHL4, C14orf132, NRARP, SEPTIN2, PLXNA4, EGR2, OVOL1, FOSB, CYP26A1, LHX3, EIF4A2, NPTX2, RFPL4B, ZNF416, PPP2R5C, MAFA, PCDHGA12, RGS2, MAF, ZNF296, ZNF200, HOXA10, GATA2, APOBEC3C, MYO5B, EGLN3, RBM48, VCPKMT, MAP1A, NAV3, NEFL, SCARA3, ARHGEF9, IQCH, SQLE, NFKBIA, GNB1, ALKBH1, CDHR4, RAB31, TNC, PCDH8, RIPPLY2, TRIB1, CA2, RCL1, MAPK4, MAFB, TSC22D2, THBS2, FRG2B, GRPEL2, PMAIP1, TLX3, TUBA4A, PRAMEF12, SYBU, CTNND2, JUNB, ERAP2, RHOB, CDC37L1, INSM1, BCL2L11, PRXL2A, NAV2, RASGEF1B, XBP1, ZCCHC8, TNFAIP1, SNAI1, GADD45B, ZNF57, PIGBOS1, TEK, ZNF3, ABAT, FBXL5, KLF5, RASL11B, CCN1, RASSF2, MED26, ARHGAP31, LSMEM1, TOB1, ATF3, PRKN, RIT1, PRMT2, NLGN3, ARRDC3, PLXDC1, DIO3, GPR50, GATA6, ACTN1, GNG7, ZNF703, ZNF274, ORC6, DUSP1, RPH3A, DOC2A, NR4A3, EPHA4, S1PR1, ID1, MAPK9, KLHL14, RNF152, ADAMTS1, SGMS2, HAND1, ADM5, FRG2C, GADD45G, RFPL4A, IFIT5, COL5A2, ALDH6A1, FST, LEF1, TENT5C, CRISPLD2, MLC1, COMP, CYP26B1, GNG2, PLK5, SRSF6, CBX4, TMEM39B, IRF4, CPEB2, ZNF503, DUSP7, NXPE3, ADCYAP1, LOC124900276, RPRM, TIMELESS, CDKN2AIP, ESX1, EZHIP, IGFBP5, B4GALNT1, CTNNA1, FGF9, SLIT1, ICAM5, NXF1, RASD1, KCTD6, LONRF3, TFAP2C, MAVS, PYGL, CA12, NEFM, NRP2, SMAD7
